Paper: PMC10917421
Source: Rummagene, which extracts columns of genes from supplementary tables. Genes are given as human symbols even where the study used another organism, and not in the table's order.

Column: elife-94694.nxml-Table_3-Antigen
Genes (11): ARL13B, CCP110, CEP135, CEP152, CEP164, CEP97, GAPDH, POC5, SASS6, STIL, TUBG1
